Paper: PMC9816180 (part 3 of 3)
Gene lists read by software from the paper's tables and supplementary files (Rummagene). Names were converted to human gene symbols, whatever the organism studied; row order is not kept.

Column: 41598_2023_27420_MOESM1_ESM.xlsx-Opc-SYMBOL
Caption: AD genes, expressed in at least one of the considered brain cells (Supplementary Fig. **1**)  Supplementary Information 1
Genes (1113): ZNF343, UGT8, IMMT, SYN2, ABCA2, SNX6, PTPRT, PGRMC1, PRKAA2, BHLHE41, TJP2, KCNQ2, KHDRBS2, MAP7, RTN4, CADPS, PRKD1, PON1, CREB3L1, BCHE, HMCES, PRNP, CD63, ZNF274, NDUFS7, RAB29, GPR158, MTMR10, RANBP9, KDM1A, BECN1, VLDLR, CST3, RASGEF1B, GRIN2A, PIN1, MARK3, SLC16A2, ABCC10, FTO, MRPS22, ATP2B1, CHRNA4, HES1, ABI1, ETV1, SMAD5, FRMD6, FERMT2, NR1H2, TMPO, SLC29A2, MAOB, MAX, YBX1, DNM3, CREBBP, SLC13A3, CAST, EAF2, RAB4A, LPIN1, ADNP, HECW2, SLC16A7, TRPC1, POLG, ATP6V1H, ELF2, LRPPRC, SLC7A2, NEDD9, CACNB4, NLGN2, PPP2R2B, TTYH2, KIF13B, ZNF282, MAP3K5, ATP1B2, CD47, NDUFS1, CACNB2, CLTB, CNBP, SIRT5, FOXK1, LRPAP1, PCSK2, SCN2A, IL6ST, PTK2B, PARVA, CLTA, DDOST, ATG14, CFL1, NRN1, JAM3, HS3ST5, TMEM106B, HNRNPM, MAPRE3, OPHN1, COX5B, ZNF821, TMEM259, RNF40, KCNIP1, TGFB1, GRM5, MFF, GSN, ZNF75A, DNAJB2, POLR2E, ATP6V1B2, SORL1, CD81, GTF2H2, KIF5B, PLEKHA7, PRKCA, FKBP5, FOXJ3, NIPBL, RARG, BMAL1, ZFP1, SGPP1, FLOT1, MARCKS, APBB2, STT3B, HDAC9, TUBA4A, PATZ1, TMEM219, OXR1, TBP, NDUFA1, FOXO3, AP3D1, ABCA1, PTGES2, SLC4A8, CACNA1B, ACTN1, CDK5RAP2, CAMKK2, UGCG, CRIM1, SPPL2B, NFIC, SNTG2, UBTF, TGFBR1, NFKB1, MDH1, ATF2, CYP27A1, SLC24A4, TCERG1, PDHA1, PIK3CB, TGIF1, ATP6V1A, XBP1, SLC39A13, PAK2, TPST1, GOLM1, POU3F2, ATP7B, INSR, DPP10, NGF, SLC22A3, NFKBIZ, TEF, HTT, MRPL48, HDAC1, RAP1B, SASH1, PAPOLA, EZH1, RRM1, NUFIP1, NFIB, SNCA, PON2, LRP3, TIMP3, CD2AP, CDK5R1, TAF1C, DAD1, ATP8A1, LPP, CAMTA2, ANXA5, DAP3, ABCC3, ROCK2, SLC4A4, TUBB2A, CLTC, PROX1, MDH2, RABGAP1L, TTBK2, STK39, SDHA, CRY2, EFNA5, RTN3, PRDX1, CBX3, GABBR2, IRAK2, BCL2, AP2S1, ELAVL4, ACO1, RFX2, SLC44A1, STXBP1, NR2F1, IPO5, NR1H3, PRKACA, ITPR2, SET, AP2A2, APBA1, RAC1, EFNB2, NOS1, NUMB, APBB1, SGIP1, SLC25A4, SLC44A2, ANXA4, MAPRE2, SLC27A1, FERMT1, NCSTN, FBXL16, NOTCH1, EIF4E, SMAD2, TAF8, IRS1, CERCAM, MMP17, RAB6A, AGAP2, ERC2, RYR3, ATP13A4, NAE1, RAB27A, SQSTM1, GTF2I, RPH3A, IFIT1, GTF2IRD1, ANO6, GNAQ, FGF2, RAB21, SIRT1, GRIA3, CSNK1E, SNAP91, LACTB, RFX3, EEF2K, CDK5RAP1, ZNF704, NCKAP1, DCTN2, IPO7, BEST1, ZCWPW1, GABRG2, ZNF771, FABP5, PSMD1, NFATC3, ZIC1, CUX1, DAB1, ZBTB7A, KAT8, ARC, DMXL2, GPI, RFX4, PPP1R7, LDB2, JDP2, LCORL, BBX, DNAJC6, ID2, APOD, SLC3A2, ATP6V0D1, HOMER1, SLC7A5, DNM1L, MAP1B, NDUFS2, SEMA3A, CD9, ST8SIA3, DAPK1, DYRK1A, MAPK1, CHD4, ATP1B1, GFAP, SLC12A6, MAP2K7, NACA, ZBTB20, ITPR1, LEMD2, MLX, PHGDH, CDC42, RAB7A, TAF2, SOX4, ACTN2, BHLHE40, GSTK1, PSMC1, PTN, FMNL3, SLIT3, CYC1, AP3B2, ATP2C1, SLC12A2, KCNJ11, ZFHX3, DHTKD1, GABPA, CEBPZ, ANP32B, PIK3R4, SYP, NLGN3, MEF2C, RABEP1, FADS1, APH1A, PTK2, TPI1, BLVRA, CRKL, CTNNA3, COX4I1, RUFY3, PSAP, CBL, EHMT1, HES5, PLAT, CNTN5, ZNF536, IST1, ZBTB43, ECE1, DBI, CSF1, RXRA, GALR1, ZBTB26, FYN, CHUK, BRD8, ROBO1, DICER1, MCF2L2, ZNF565, GAPDH, ABCA3, CUX2, HPCAL1, ATP2A2, LRP6, DNMT3A, HLA-A, PHF1, ARNT2, PLEC, TRIM52, TAB3, KIF2A, NHSL1, BCL11B, NDUFA10, ESR1, TAF11, SNTG1, TAF4, SCARB2, SLC25A11, PPP5C, ENO1, HINFP, GNB5, MTF1, BSG, MGST3, TBK1, MTCH2, PNMA2, ACAT1, MARK4, CACNA2D1, APC, TCF20, TMF1, FGF12, KLHL3, IRF2, BICD1, APEX1, KLF3, CHADL, PLLP, ABL1, SNX1, GADD45B, NFASC, PTPRO, CHMP2A, FGF14, NRXN3, ZNF276, NCAM1, SREK1IP1, ATP1B3, VCAN, SOX8, DROSHA, TTBK1, MAP4K4, KCND3, TF, NPAS2, IKBKB, BAG5, RIMS2, SLC22A23, CREB3, ADAM17, YIF1B, PPP2CB, RTN1, ATF6B, B2M, CYFIP1, TAF1, MBNL2, SERPINI1, ATP2B2, CRYAB, TRIM4, DNM2, JAM2, SIRT2, NCOA4, ODF2, SNX9, MT1M, SAMD12, KCNIP3, CDH22, TRERF1, NFX1, CREB1, MEIS2, GTF2B, TNIK, ZBTB18, ZNF618, UBP1, ZNF345, PAWR, NAB2, CKAP5, ZNF644, KIF5C, ZNF385D, SLC6A11, TJP1, ZNF76, RAB11B, RIN3, ILK, LRP5, TEAD1, BAG4, RARB, MGAT5, AR, PPP1CC, CGGBP1, IGF2R, LRP4, HIVEP1, PELI1, TAF9B, RAB27B, PFKP, ABCC1, CAV1, KALRN, VSX1, HSP90AB1, RORB, ABCC8, GTF2A1, PICALM, CIAPIN1, PPARG, ATF4, CSNK1D, SLCO3A1, DPYSL2, ACTB, VPS4A, UQCRC1, WNK3, ERBB3, APH1B, HLF, ABCC4, NNT, SLC24A2, DDIT4, TEK, ANK3, PAK1, UBE2N, DLG2, MARK1, ADAM9, SPON1, TFEB, SLIT2, HEY1, DCAF12, ATP1A2, YY1, SV2B, CAPN2, ZNF12, SLC6A1, AP2B1, PTEN, MAPK14, C1S, MBP, CFTR, NRG1, GART, FBXW7, KIF1A, ZBTB16, STAU1, CTBP2, FOXP1, SNAP25, SREK1, CHRM3, LRRC75A, CTSK, APLP2, OLIG2, KCNJ10, GRIA1, ATF6, PTGES3, CHCHD3, DYNC1I1, HCFC1, NR3C2, PPP1CA, SP3, SPRED1, SLC7A1, RAMP1, NLRP1, ACVR1, KLF15, MTF2, FRMPD4, PLEKHH1, SH3GLB2, CDH2, ZNF609, FIS1, FA2H, UBE2I, ASCL1, BIN1, APAF1, PTPRJ, BAIAP2, ZNF141, BACH2, MAP4, MDK, SOX2, IFNGR1, PSMA1, DRAP1, MAF1, RPS3A, NMNAT2, CGNL1, BACE1, MAP3K13, SLC38A1, ANKS1B, WWTR1, RICTOR, SLITRK4, LEPR, RIPK1, MRPL15, LAMA2, SREBF2, GTF2F2, PIK3CA, RPS6KA2, S100A6, KEAP1, CREM, AIFM1, LCOR, FAN1, EED, PPARGC1A, ZNF281, PTTG1IP, NR2C1, ADRA1A, NFKBIA, WDR1, SLC16A10, RB1, NTRK2, SLC7A6, SNAI3, LGMN, SLC47A1, SLC2A1, TCF4, GAD1, ZNF444, COL25A1, CEBPD, KDM3B, CSMD1, IGF1R, RB1CC1, DLGAP1, ESRRA, HDAC3, HMGB1, ABCG1, MAP1A, G3BP1, GRIA4, CTCF, MXD4, ITGA4, HDAC6, RAB11A, PLCB1, SLC8A1, CACNA1A, NLGN1, HEY2, AADAT, PPARA, CSNK2A2, BMPR2, TFCP2, PRDX6, REXO4, EZH2, LRP1, CPLX1, MECP2, KIF1C, SENP1, NLGN4X, UNC5C, SLC40A1, BLMH, BCR, BAD, APOE, TRIM13, CELF1, PRDM2, MRPL57, PIK3C3, DKK1, ATCAY, NR1D2, EIF2AK2, ETFA, MRPL1, CTBP1, SIRT3, PRKAR2B, GSK3B, LNPEP, JAK1, DBT, CNTNAP2, NRG3, TAF7, CYP46A1, HIF3A, SCN8A, TRIM5, F3, GABRB2, IGFBP5, LRRK2, LAMTOR5, GSTO1, POU6F1, CLU, SOD1, TRIM27, CLSTN3, JUP, ARHGAP35, ADM, PSMA3, MAPK3, NEDD4, EEF2, ITGB1, KPNB1, PDHB, GAB1, JAK2, ITCH, PTPRR, AKT1, AP2A1, TCF7L1, SLC1A2, STXBP5L, PARK7, EIF2AK3, NLGN4Y, NRXN1, TFAP2E, ITPK1, UNC79, PON3, GRIP1, SOX10, ISCU, MRPL39, IQSEC1, SLC39A6, USP22, FOXO1, KIAA1549L, NUCKS1, ACSL1, DPYSL3, CSGALNACT2, RFX7, RXRB, ATP1A3, SCN9A, XPA, TAF3, UBQLN1, IQGAP1, KLF13, GPHN, GTF2IRD2B, ENC1, SRSF2, GAB2, CIRBP, STAT3, NSUN4, HNRNPU, PLP1, NR2C2, AHI1, NPAT, COMT, SIRPA, FOXG1, GRIN2D, ZSCAN23, CTNND1, PDGFRA, P4HB, PREX1, SLC6A8, MTR, DOCK1, FLOT2, SLC1A1, CALM1, ELAVL1, CISD1, NFIX, E2F4, PTGDS, TMED10, PPM1F, DPY30, SGPL1, TFRC, CNP, SCN7A, PXN, CYCS, PCDH11X, PPARD, HSF2, DYNC2LI1, NR6A1, SPCS1, ABL2, MEF2D, ABI2, VSNL1, COX6B1, AMBRA1, RPS6KA3, CTSB, ULK1, PKNOX2, STT3A, CHST11, HNRNPA1, ZBTB2, CRHR1, HNMT, ARHGAP26, ABCC5, MTRR, KNOP1, TMEM184B, FIBP, RAB5A, GSTM3, DOCK3, ARAF, APLP1, PTPRZ1, GTF2H3, CASP8AP2, VDAC3, TRPM7, NRP1, DPF2, KAT2B, P2RX4, CLDN12, PLPPR4, PSEN1, HMGCR, GGA3, CLDN11, ATP2B4, BRK1, TRIM37, GABBR1, GDAP1, SPAST, SPG7, ACTG1, PKNOX1, NFAT5, SLC36A1, CDYL, HTRA1, SORCS1, CREB5, IDE, DPF1, ADAM10, POU2F2, MCU, THRB, LNX1, ZNF133, STAG3, SLC27A4, THRA, SUZ12, SLC4A7, OLFM1, ATP6V0A1, SLC43A2, BRSK1, PRKAA1, NR3C1, MRPS16, SPP1, SLC1A3, HNRNPK, MSN, BCAS1, YWHAZ, BRCA1, GSK3A, GBA1, NCOA5, SLC4A10, ESRRG, MYRF, LMNA, ETV5, MALT1, TIMM13, APP, CSNK2A1, KLF12, NDRG2, SNAPC3, MAPT, HSF1, DCLK1, NONO, MRPL16, PCMT1, VEGFA, DIO2, DISC1, MAGI1, ITM2B, MMP2, SLC38A2, KCNJ3, SLCO5A1, ZNF684, SLC24A3, ALK, ELF1, MAPK8, LRRTM3, EGFR, SH3GL2, MCPH1, SLC26A3, EP300, TNFRSF1A, DLD, SMO, HSPB1, PRRX2, CSRP1, HMBOX1, CLTCL1, WDR7, PGM2L1, PPP3CA, PTPN13, FADS2, TAGLN3, TCF7, ATM, SMAD3, TSPAN12, MTOR, LYN, CLOCK, GPM6B, KIDINS220, EPHA5, SLC6A12, ICA1, NDUFV1, ATG13, GTF2E2, OPA3, TRIM14, CAND2, DUSP22, CACNA1C, IDH2, WIPI2, HES6, ATP1A1, SYNGAP1, TMEM229B, ATP6V1E1, MAPRE1, CNKSR2, JUND, VCP, GRIN2B, HSPA8, ERBB4, PBX1, TCF12, RNF4, SYN1, ATR, CDK11B, DNM1, GPC6, FZD6, SMAD4, BCL6, TAB2, PADI2, EPB41L3, GTF2A2, PRDM10, SPTBN4, EFCAB13, JUN, GRIA2, ITGAL, EIF2S1, MAPK9, CACNA1D, PREPL, BRSK2, ADAM19, RHOA, BSN, MOG, ROCK1, SLC8A3, LAMC1, CSNK1A1, MRPL43, TUFM, GRIN1, AFAP1, NSF, SCG3, UNC13A, LPL, TAF4B, PRRX1, UHRF2, CD163L1, ZSCAN5A, NRF1, MAP2, HSP90AA1, HSD17B10, P2RX7, PTPN11, PGLS, MAF, WNK1, GRN, DMD, TMX3, TP53, DPP6, CYFIP2, GTF2IRD2, OLIG1, MARK2, MAP2K1, E2F3, COX15, FOXN2, KCNQ5, CTNNB1, TOMM40, USP11, TRIM62, SOX12, HIF1A, DOCK4, GRM3, AGO2, PARP9, MRPL50, ACHE, MDM2, TAOK1, SYT1, BAMBI, PLXNB1, CD200, EHMT2, ATP9A, ONECUT1, SLC2A13, MAP9, HABP4
